Paper: PMC11588099
Source: Rummagene, which extracts columns of genes from supplementary tables. Genes are given as human symbols even where the study used another organism, and not in the table's order.

Column: pnas.2409943121.sd07.xlsx-Sheet1-Table_S7_Putative_functional_genes_within_the_11_3_Mb_inversion_and_nearby_breakpoints
Genes (12): COBL, EPB41L4B, FRRS1L, GABBR2, IKZF1, MBP, PARD6G, PDCD6, RIPOR2, TERT, VSTM2A, ZNF830
